Paper: PMC8203102 (part 2 of 2)
Source: Rummagene, which extracts columns of genes from supplementary tables. Genes are given as human symbols even where the study used another organism, and not in the table's order.

Column: Table_5.XLS-hypomethylation-entrezid-SYMBOL
Genes (1660): MYC, HHATL, PTH1R, PREP, NMUR1, FZD7, VMA21, ARL6, CLN8, DOLK, PGRMC2, CHRM4, LAMA1, COMMD7, FGFRL1, RGS2, PNRC1, CENPF, ATE1, API5, ROCK1, HEMK2, TNS1, TLR5, MMD, CRHR1, COPS2, NTPCR, TRHR, WDR5, NRBF2, VCL, LSM7, ARL6IP1, MYCN, TMEM184C, TMEM41B, CHRNA7, PTPRC, ATG5, ST8SIA6, TBCD, PPP2R2D, RAP2C, STK4, GLT1D1, ACOT9, SPTLC2, ERI1, LAMP2, JARID2, PIP4K2A, LTBP1, RASGEF1C, RNASEH2B, EPCAM, UTP6, NPAS2, DNAJB12, ANGEL2, WNT7B, FSTL4, BASP1, THBS2, EIF3H, GPHRB, GRIN1, KLHL14, KDELR2, RHOQ, GLRX, CNGA3, NCLN, GLDC, WAPL, NPVF, IMPDH2, P4HA1, AP2M1, LOX, FXYD2, AMY2A, MAN2C1, MINAR1, WEE1, ODC1, RNF34, MGAT4C, LPAR4, CNDP2, ZNF365, NPRL2, KATNB1, NRK, CD86, MORF4L1, NAE1, TRAF7, OSTN, ZDHHC8, NTHL1, CPA6, SSR1, ALDOC, SBSPON, PRLHR, SDK1, TBX18, PRKCA, HMGB3, LPAR6, UGGT2, MTMR3, LDB3, CLPTM1L, SMIM5, FDX1, MAPDA, ARC, CALD1, TERT, WDSUB1, PTPN1, SMIM7, TMEM17, PPP1R12A, GFRA2, OAT, FZD1, BAIAP2L1, ESF1, POU1F1, SETD3, PABIR1, CCR6, ATG3, SLC8A3, OTOR, RPS27L, SAP18, NUB1, COL14A1, BMP3, TGFB3, CST7, SFR1, STK10, RAD18, ENTPD1, PTP4A1, TRPV1, NFKB2, MED31, ATOSA, HNMT, BICC1, ANOS1, CDKN3, GFRA1, GRIA3, LDLRAD4, GDPD5, ACAD9, FGFR1OP2, PDS5B, FABP1, CHTF8, IRF2, RAP1GDS1, RECQL, CTNNB1, GLRX3, DUSP6, DCX, MYH7B, PEAK1, EIF4A3, RALGPS2, MAFA, METTL22, AKAP9, ZEB1, COL5A1, CD82, GPHN, GPR83, IL21, SGMS2, PAX6, VIPR2, ST8SIA2, XCL1, GDF5, CYP46A1, MSMO1, SMAD3, HIP1R, MKRN3, DNM1L, IL9, LSAMP, INPP5K, PRPH2, VDAC2, OPCML, E2F6, MBOAT2, FTO, ING4, LRIG3, DACT1, CWC15, TARS3, SPCS1, PHEX, GNG11, NGFR, VPS13A, QRFPR, AACS, CYRIA, MID1, CHUK, WDR45B, DCT, PSMC6, PRRG1, C8B, NFIL3, NUDT19, TENT4A, ELMO1, MSGN1, GPC1, CHRNA9, SIRT5, NAPB, SDR16C5, AKT1, CITED2, NTRK3, STK17A, GLRX5, OPA1, EXOSC2, CDH20, USP47, VEGFA, RASA3, SPTSSB, SNX16, EPB41, OSR2, EVI2A, BANP, CDH6, CGA, BCL2L10, EFNA5, MRPS6, COX10, STAT4, ZC3H6, YWHAB, TADA1, DLX3, POMT1, GEMIN2, SNX12, DCLRE1A, LMNB2, RB1, SOX2, BCL11A, ZBTB16, ACAA1, FPGT, AP1S3, LTN1, WDR59, RMND5A, COX20, TMC2, CDC73, MYMK, SMS, SLC35H1, IGF2, CHAF1B, TAX1BP1, PRPS2, DERL3, WNT5B, KDR, PSME3IP1, CDH4, ZNF512B, ANKRD44, PEX2, PRKAR1A, MXI1, SSBP1, NUBP1, TRIAP1, MAPKAPK3, OXTR, NMRAL1, ABHD18, FOXN2, NEFM, LEPROT, STING1, ST3GAL5, CXCL12, FGF14, OTC, ALDH4A1, PEPD, NUP50, FBXW11, TLCD1, PGR, CDC20, RPS3A, DDX52, FGF8, ZIC1, CCT8, LYRM2, CHMP1A, CAPN2, CANX, SMPX, SEC16B, PABPC1, HMGCR, HSD17B7, EPAS1, HSBP1, TIMM13, GOSR1, LSM5, CTSO, TOP3A, FBXW5, GSTO1, PSMC5, ADAM10, RSAD2, AP3M1, TSPAN14, TMEM18, BMP2, ORC6, PDSS2, PUM2, ACBD3, TRPM8, RELN, SLCO1C1, ZNF326, CDH19, AKAP19, GHSR, ENO1, CAST, GALNT1, ADSL, PLIN4, RUNX1T1, CRMP1, CNGA1, SIN3A, RNF123, RASD1, NSG1, KPNA4, SUGT1, GTF2H5, PLEKHJ1, FGFR2, CNR1, PWP1, ZMAT2, AKR1D1, MDH1, SH3GL1, CTNNA2, PDLIM3, DRD1, ADCK1, ELL, CSTF2, PLAU, SRP9, LMBRD1, BEAN1, GTPBP4, SGCB, H3-3B, TOX3, SUCLA2, KLHL18, HMGA2, TIMM44, TBL1XR1, LIMK1, POLR3A, ARL5B, ASXL2, GTF3A, ETS2, TENT5A, CCT5, MTHFR, TWSG1, SALL1, MED6, CEBPZ, HPCAL1, PSMD9, SLIT3, ZNG1A, PITX1, ELOVL5, SIPA1L1, STT3B, COCH, CCND2, RTF2, CELF2, HSPA2, NPY1R, AGA, CDKN1B, RASL10A, ST8SIA5, RPL7, TAF12, TACSTD2, TMEM131, FGF4, EGFR, TFAM, MAPRE2, RGS3, RHOB, NCALD, CCNE1, TMOD4, BMP5, CCDC61, FGL2, B3GAT1, CELF1, LRRC73, MAB21L2, NECAB1, SYK, ITGA8, NDC80, TNFRSF19, CAV3, DENND10, IL18, UBE2D3, LRPAP1, PSMC1, UBN1, TLL1, POMGNT2, RGS7, ITGB5, KCNIP2, TCF12, GSN, SLC1A2, TFAP2A, ANO5, FASLG, CDIP1, CRELD2, FYN, ENPP4, PHYHIPL, RGS17, HSPA13, SAMM50, NUP58, LCORL, DPCD, SRP14, HEBP2, CDH10, TMC7, YIPF7, GFRA4, RABEP1, UBB, SRGAP1, SCN9A, RHOJ, MAF, RET, CDK1, SPP2, KATNBL1, EXOSC7, LCMT1, UBE2A, THADA, KATNA1, MYLK, EIF2A, CLINT1, TNFSF13B, PMEPA1, NFKBIZ, PAX5, MEOX2, TAF1A, MTMR2, HPSE, WNT11, CTNNA3, ANKH, FTL, SF3A1, MEIS1, GNAO1, CETN2, DMP1, POLR2L, DYRK1A, ABHD12, PAK1IP1, UFL1, ATOH8, AMBP, NUF2, TNFSF11, SPHKAP, SMIM18, GCLM, NOCT, CRTAM, GINM1, MAEA, TLR4, RLIM, TTR, DTL, RRAS2, TPRA1, RPL15, SULT1B1, MBNL2, EEF1A2, TAP1, MGLL, SNAI1, RGS20, AKAP17A, CHRDL1, XRN2, IL5RA, RUNX2, INS, TBC1D14, LGSN, CNEP1R1, NUCKS1, ADAM33, DNAAF11, DDX3X, RARRES2, NKX2-1, ZFHX3, HIBADH, INHBA, SFRP5, WDR89, SLC6A2, RAB10, GHITM, EREG, POLDIP3, CCDC50, IMMP2L, ATP6V1H, TTLL5, CLDN2, FZD4, CISD1, BID, BTN1A1, NUTF2, ABCF2, NCOA1, RPL19, OAF, LDB2, SSBP3, MITF, ATG4B, PGD, SEMA3A, LCP1, TM6SF1, ZP4, KARS1, PRIMA1, SEMA3E, CD8A, EZR, PSMD5, MPDZ, SERINC1, GNAI1, TMEM263, NCOA4, PITPNB, EXOC4, TBX4, PTPRA, GNG13, SMAD1, RNF220, UTP15, HSPA9, MAFB, PUS7, ARIH1, JMJD4, BBS2, PAFAH1B1, NRTN, NOX5, CPQ, CALB1, DERL1, CHPT1, LGALS1, COL22A1, YWHAQ, CITED4, AZIN1, MAGT1, SUPV3L1, MEOX1, GDF2, BMAL2, UMPS, GPR34, ZFP64, COL9A2, LDAH, ESRRG, EFCAB14, CRH, XIAP, RHBDL1, IL17RA, CCSER2, SOX6, HTR1B, BLNK, CD99, TACC3, SHISA2, UBE2N, HMGN3, TUBGCP2, GLG1, SLC7A1, PCDHAC2, LLPH, MCFD2, COL8A1, GPR39, SPRY1, SET, LSM14A, RS1, CSNK2A2, SNX20, MMP16, TEAD1, SEC22A, CRYBA4, NHLRC2, CORO1C, VSNL1, SUCLG1, TET2, ANK3, MYL2, PTDSS2, PDGFC, RBP3, IGF1R, RPS24, COQ7, DUSP10, GATA2, FBLN1, ANTKMT, SLC16A3, NRXN1, EXD2, DAAM1, POLR2B, COPS3, EOGT, PSMA2, TFEC, ZBTB17, UBN2, ADPGK, MEIG1, REL, ABRACL, IDH3A, KLHL6, MTNR1A, TOM1L2, SPC25, HDAC9, CYP26A1, MCMBP, MDM2, PCDH19, SQLE, FSHR, MSX1, COXFA4, NFAT5, SPG7, DMD, AVP, STAU1, QTMAN, WWOX, ALKBH2, REPS2, NOG, MRPS10, MRAP2, MDGA1, TXNRD1, AANAT, PDHA1, RRAGC, CCN4, COX7A2L, MTNR1B, LRRTM3, NTRK1, ACAA2, PCDHA9, PCDH10, ATP1A1, PSPC1, ZFP36L2, CDK3, USP7, RFC3, EMP1, CCT7, SEC62, CLDN5, COL20A1, TENM1, PRL, NSUN2, USP45, DICER1, IL6ST, NR0B1, NEURL1, FNDC3B, RGMA, VAMP3, IKZF5, RTN1, RAB32, DNMT3A, NFYA, ECHS1, CHRNA10, ANGPT2, GLP1R, CKMT1A, EFNB2, YWHAH, IRF9, METTL2A, COG7, GPR139, SLC47A1, BBIP1, FGF18, ABCD2, SLN, CDH2, KCNJ8, PTGER3, RAD54L2, KCNJ3, TENM2, EDEM1, CACUL1, TBC1D22A, HTR2A, LRP5, DAPK1, L3MBTL2, ACACA, BST1, TSN, TLCD5, SLX4IP, PRR5, DYNC1LI2, DHRS11, ACADS, GLCCI1, FAAP24, DNA2, NOX1, CFTR, FGF12, RNF11, RHBG, IDS, GRK4, NIPA2, PYGB, HDAC2, CHMP1B, AVPR1B, MAPK9, RP2, HS6ST2, GTF2H3, ANGPTL3, VAMP7, DPYSL4, EXOC5, TAP2, SAMSN1, NOTCH2, TEX10, PPP1R16B, ACADL, NTS, COX6C, EYA4, FANCL, NHLH2, GRAP, CHRND, ACVR2B, MEF2D, SPRED1, UVRAG, NKX2-6, NRBP1, SLBP, ATOH7, RAB3GAP2, NGLY1, FKBP9, UBE2J1, DEXI, ZC3HAV1, TSHR, REEP5, RAB33B, NEK2, RORA, ERBB4, FAM76A, CCN1, CRYBB2, CACNA1D, RBM6, COL9A3, FKBP1B, CD40LG, APPBP2, YTHDC1, DENND6A, ANXA13, FOXG1, UBXN2B, RAMP3, THBS1, KIF23, NKX6-2, KCNIP4, STMN1, EDN2, ABCA1, SH3BP2, NKX3-2, DUSP4, RORB, CBLN2, SCTR, ST3GAL1, ADSS2, P2RX5, CENPT, TNNC1, CERS1, ENHO, HRAS, IGFBP2, PCMT1, CPZ, PTGFR, CRHR2, DGCR6, PHKB, CEP112, PIWIL1, IFNAR2, HVCN1, MYH11, CEBPG, MVP, SEMA3C, PDGFRA, BRAP, SPCS3, NDUFA5, GCSH, DMRT1, AMD1, CDX2, CHORDC1, EXOC2, TOM1, TPM3, POMC, TRH, RPL13, PAH, NLGN3, TBX5, F9, KCNMB4, SP8, ABLIM1, DNTT, GIT1, ACO1, PSMD4, NDUFS1, PAK1, SHOC2, CSF3R, AP1S2, FHOD1, NELFA, GOT1, ALB, HJURP, NPC2, GORASP2, AAR2, NEBL, RARS1, LIMK2, MIS12, CWC22, SLC25A13, MXD4, STAM2, TRPC4AP, LFNG, FAM114A1, CPS1, RABL2B, UBE2V1, UQCRFS1, MACROH2A1, SRSF2, COL17A1, ADCYAP1R1, SNRPD3, LMBR1, GTF2A1, ROS1, FUBP1, GJD2, ADAM12, SMC3, IL2RA, CCDC6, NMNAT3, CCDC127, ASB12, HADHA, SPRY2, ITGA9, MMP2, SLC37A3, SRSF5, TARP, MAOA, SOX9, FLI1, ECHDC1, TP63, IKZF2, COPS7A, CH25H, C1GALT1C1, ARVCF, GEMIN6, PFDN1, TAOK3, PLIN1, TSLIG3A, ACSBG2, ITGAV, DHX30, C1GALT1, POU2F1, NRXN3, TMLHE, BBS5, SH3GLB2, LONP2, MGAT4A, NPY2R, TM4SF19, FAM3C, RALYL, TNC, ANXA6, DLK1, JAZF1, KCNMB1, IGF2R, ZC3H14, PTPRZ1, ANGEL1, LBH, TSPO, CYP8B1, ERG, SLC8A1, PMM2, SRI, BARD1, RAB28, IL12A, CTPS2, PBX3, CLOCK, ARHGEF3, PNLIP, STX8, RANBP1, PARD3, AXIN1, RNLS, TECTB, RHAG, BORA, MAGI2, UCHL3, LUZP2, APEH, METTL14, NR5A2, NME2, CHIC1, C12orf75, GTF3C3, CXCR4, PDK3, PLD5, CDH7, CUX1, CTTNBP2, ANXA7, NCF1, STK17B, OPTC, MPPE1, CALM1, LIPT1, SOX3, IGSF11, MCEE, LIMS1, ID2, SRSF11, MTA1, PGRMC1, RPS17, NFRKB, ANGPTL2, PGK1, PTGR2, ATP6V0A4, PTPRJ, CISH, MRPS9, KLHDC4, OSTC, SNRPA1, CDHR1, MBOAT1, TGFBR3, VCPIP1, NGEF, KCTD4, SPRYD7, CREBL2, TBC1D1, TIMP3, BMP4, PLEKHF2, FTH1, DAB1, RAB14, RPL37A, ADCY5, FNIP1, MYOCD, TH, FGFBP2, ADRM1, NUCB2, LPIN2, POU4F3, TFEB, NOAZFP, GABRG2, PCBD1, MBP, CRYGN, BMPR1A, SLC16A10, HMG20A, CNTNAP5, MYD88, GPCPD1, TAF13, SCIN, TIRAP, SLC24A1, EYA3, ETFDH, UBXN2A, RPS19BP1, LSM6, RPL36, TRPA1, GYPC, OPN1SW, CREM, MTG1, DYM, MCF2L, HEBP1, TIMD4, NMUR2, LY6E, MGP, HTR1A, EIF3E, BFSP1, ZSWIM7, RARB, PIK3CD, ZNF706, RTKN2, HMGB2, GTF2H1, GPR143, SMAD5, COPS5, ASAH1, HPGDS, SDR42E2, PLEKHB2, ERICH1, SAMD11, EPHB2, ELAVL4, UQCC5, EPHA4, CBX4, ATP12A, MYSM1, HSBP1L1, RBP2, ACTA1, RFTN1, NDUFA8, MYL9, PXN, CHID1, SCG5, MYBL2, PCDHA4, SMCO4, PUF60, MRPS5, GNB1L, DNAJC6, GLI2, CD8B, COLEC11, UTP25, UGT8, NDEL1, EPHA7, SGK1, PNPLA2, APP, NPPC, STX18, RPL27A, HP1BP3, TBX6, RHOBTB1, PALMD, OXCT1, NRP2, ACAP2, PPP3CB, TPD52, UBE2V2, SLC16A8, LIG3, PRSS2, RPIA, PAPOLA, UBAC2, EIF1AY, CDH11, SOX11, INHBB, ICOS, NOC4L, SMARCB1, CSRP3, AMN, WNT4, CRADD, ACAT1, CTBP1, NVL, RAX, TNFSF8, CMSS1, KLF11, SOX4, HIF1A, TIA1, BAP1, HNRNPLL, NUBP2, PDE4B, GSC, PLEKHB1, ELOVL7, ANAPC10, ZYX, WNT9A, NPY4R, FGG, CD38, ELAVL1, UCHL1, BMI1, SCAF11, CPSF6, BAMBI, NDFIP2, EPHA3, ATF7IP, ESD, DYNLRB2, ANO3, NRP1, ENTPD2, CPM, CDC16, SPTSSA, MRPS30, RCAN1, CDX4, ROR1, PCGF5, LIN28A, HDAC11, GUCA1B, NRCAM, ADD3, GTF2A2, LPAR3, ANKRD22, LHX9, TMX4, KRR1, TAPT1, PDCD5, SOX5, RABL3, FAH, CASP2, DYNLL2, ELMOD2, COX17, SLC30A5, AIDA, FHL5, TRAM1, TGFB2, SOX17, KCNJ2, SOX14, SNCG, XBP1, TSC22D1, VAX1, HDX, MPC1, RFC1, ZFP92, NR2C1, RAB8A, MANSC1, WDR70, SAP130, ME1, WNT10A, WNT5A, HNRNPM, YTHDF1, DCBLD2, ARHGAP15, CPN1, SLC34A2, LEO1, PSMA7, NFKB1, CD36, CDC40, CYP19A1, PCDHGC3, VAPA, SGMS1, DCUN1D1, ASZ1, PDCD6IP, RPL4, NINJ1, SLC2A1, TOP1MT, HABP4, PRIM2, PNISR, VGLL2, SP3, TNR, GPM6B, PYGL, DACH2, KCNG2, DYDC1, NDUFC2, DUSP29, GNAQ, AXIN2, NGB, PROX1, XPOT, ADORA1, APELA, TLR3, MRPL23, ARB2A, SYPL1, QTRT2, TOP1, PCDH15, LYRM4, MCPH1, RPL30, CDC42BPA, MARCO, VIP, HOXA6, TACR3, PHLDA2, CCR7, SSTR3, LPCAT2, STX2, MALL, ACTR10, ATP6V0A2, CACNG3, MAPK10, NME4, ARHGAP21, SLC15A2, ALDH1A3, OSR1, FNDC5, PMP22, B4GALT1, CLEC3B, FST, MATR3, ABTB1, SERINC2, AQP4, PCDHA12, RAD54L, SLC10A7, RPL29, COMMD5, PRKAG2, RAE1, ARHGAP40, MME, RPS29, GPS1, TBCK, VLDLR, NSL1, SCCPDH, PRPSAP2, NBEA, PDIA4, CDR2, MYF5, SSTR5, ST6GAL2, BBS4, LRRC59, RHO, HIPK3, NEGR1, RPL9, TEC, IP6K2, TERF1, GPER1, STX16, TENM3, FRZB, ZC3H15, FARP1, PDHB, CNTN5, IGF2BP3, DEK, OTULINL, EBAG9, COLEC12, EBF1, POU3F1, FAM53A, NR3C1, CHRNA1, ZBTB2, KLHL2, ANKS1B, EIF4G2, MCM9, WBP2, ADPRH, STRBP, PDGFD, PTPN11, GPR50, VAV3, RREB1, DDX10, MRPS18A, NR2F2, KIAA1143, LIFR, C6, TMC3, RMI2, RPRD1A, TBX20, GPR137B, BLOC1S5, CACNG1, APBB1IP, BARX2, ZP2, BCL2, VTI1A, IGFBP1, SLC6A4, GATA3, UNC5C, TRAPPC11, TOB1, DHCR24, CAT, DEPDC1B, CFDP1, MSX2, TARDBP, KCNN2, SLC9A8, IRF8, SERPINE2, HBZ, PHC1, TMEM26, RNF25, SH3BGRL, RPL22L1, PDSS1, NUMA1, PNPLA7, BRD1, KIAA1328, RBM12B, NEMF, SLC35C1, AGRN, TMEM123, PAICS, DPYS, NFKBIA, SDF4, PCDHA7, EPYC, RUNX1, GRIA4, KRT222, CHMP2B, DUSP7, RAB11A, POP4, ATP1B4, NPM1, NEMP2, HABP2, TGFA, SATB1, SEC61G, FKBP3, EHMT1, RFT1, RIPOR2, CHRNA4, RPL31, ALCAM, LXN, XIRP1, AMIGO2, PTPN2, ZEB2, TLX1, TBX19, KIZ, NLGN1, CLU, RAD51D, KDM5B, RNF111, GRPEL1, GEM, TNFSF15, SH3GL3, LAPTM4A, NTM, RNF141, IFRD1, MYB, PARD6B, STXBP3, PLS3, INSIG1, AREG, ARID5B, RCOR3, IL15, RGS4, SLC38A4, FXR1, SERPINI1, BRINP1, SLC25A26, HERC3, TCF7L2, B3GAT2, VIT, PDCD4, GABRB3, CTSD, BMS1, NEUROD1, CNOT8, IFI6, BTG1, BUB3, RBMS1, PCDHA1, P2RY1, ANGPTL1, ATG4A, IL6, COL4A1, N4BP1, OGDH, FOXP2, MTX3, MYL10, SBNO1, ACTN1, NOL11, CCKAR, GABRE, GCM1, PRKCD, SLC9D1, VPS41, MAD2L1, MERTK, PDE6C, SORL1, REEP3, AFAP1, OLFM4, IKZF1, ENTPD8, RBPMS2, TUBB2B, DRG1, RABGAP1L, SUDS3, NDP, UPRT, EXOSC3, SLC9A9, TMEM45A, URM1, ACE, FBXL8, KIFBP, ANKRD10

Column: Table_2.XLS-Table_S10-Table_S2_Primers_for_qRT-PCR_validation
Caption: analyzed using the 2−ΔΔCt method. The primer sets used for validation are documented in **Supplementary Table 2**  Primers for qRT-PCR validation  Click here for additional data file
Genes (6): SSBP1, GOSR1, GRAPL, STAT4, TGFB2, CNP
